Paper: PMC6861388
Source: Rummagene, which extracts columns of genes from supplementary tables. Genes are given as human symbols even where the study used another organism, and not in the table's order.

Column: fimmu-10-02642.nxml--AKAPs
Caption: by 41 genes have been experimentally validated in human cells and tissues (8, 23) (**Table 2**)  A list of AKAP family proteinsHGNC:367HGNC:372HGNC:373HGNC:374HGNC:375HGNC:376HGNC:377HGNC:378HGNC:379HGNC:368HGNC:369HGNC:370HGNC:371HGNC:24061HGNC:18783HGNC:38514HGNC:15453HGNC:15853HGNC:20153HGNC:14305HGNC:28191HGNC:12691HGNC:20343HGNC: 6140HGNC:6839HGNC: 7373HGNC:7606HGNC:19156HGNC:7648HGNC:7773HGNC: 8140HGNC:15580HGNC:8978HGNC:9772HGNC:21054HGNC:1535HGNC:1537HGNC:30619HGNC:24466HGNC:11949HGNC:12732
Genes (40): RUNX1T1 MYO7A WASF1 PALM2AKAP2 NBEA AKAP17A PDE4DIP EZR RAB32 AKAP6 MYRIP AKAP19 OPA1 AKAP11 AKAP5 SPHKAP TNNT2 AKAP12 AKAP7 AKAP4 RSPH3 ITGA4 AKAP3 AKAP8 CBFA2T3 SYNM AKAP14 GSKIP AKAP13 MSN CHD8 ARFGEF2 PIK3CG AKAP1 AKAP10 MAP2 AKAP9 NF2 CMYA5 ACBD3

Column: fimmu-10-02642.nxml--HGNC_ID_gene
Genes (36): AKAP1 PDE4DIP AKAP8 RUNX1T1 CMYA5 AKAP9 NF2 MYO7A AKAP7 MAP2 EZR AKAP10 CHD8 TNNT2 SYNM AKAP13 AKAP14 MYRIP AKAP11 CBFA2T3 GSKIP AKAP5 AKAP6 AKAP17A AKAP4 SPHKAP PIK3CG ARFGEF2 AKAP3 RAB32 NBEA AKAP12 WASF1 RSPH3 ACBD3 AKAP19
